Paper: PMC12482037
Source: Rummagene, which extracts columns of genes from supplementary tables. Genes are given as human symbols even where the study used another organism, and not in the table's order.

Column: 12863_2025_Article_1352.nxml-Table_2-Gene_annotation
Genes (5): PTGER3, SLC7A5, DCHS2, PIP5K1B, GALNT14
